Paper: PMC8830683 (part 3 of 3)
Source: Rummagene, which extracts columns of genes from supplementary tables. Genes are given as human symbols even where the study used another organism, and not in the table's order.

Column: pgen.1009984.s033.xlsx-nCD4_SIPs-ENSEMBL_GENEID
Genes (958): CAPSL, DTWD2, ASB15, AXDND1, CETP, RPL7, KLHL28, CEP57, CERS6, DDX25, CEP70, TRIB2, GIMAP5, TMX3, PLPP5, C4orf36, TMEM14A, RPL23A, ANKRD63, GARIN3, GLB1L2, CCDC102B, SF3B1, RAB30, PPIL4, ZDHHC2, ARL6, GBP6, TBC1D5, CHST11, ERAP2, FAM168B, FAIM, BRD7, RSL24D1, FBXO36, CHML, OTUD6B, DUSP2, TEDDM1, EED, TGFBR2, ZNF397, GPR18, SPAG16, RHBDD2, RBM26, PGAP4, IFFO1, ANKRD31, ERICH2, SLIRP, H2AJ, GAPDH, ZNF639, MR1, NDC80, GALK2, CD4, RETREG1, CREG1, ARMC12, KCTD9, MAPKAPK3, INTS7, AKTIP, PUS3, B3GALT9, UPP1, EEF1AKMT3, ZNF451, P2RX3, MEGF9, PDE3B, AIRIM, SRSF11, LRRC8C, PRKCH, KRCC1, IPO11, TCEANC2, CLDND1, PHF3, TRAF1, NIPSNAP2, ANAPC13, FAM76B, MRPS17, H3C4, CTDSP2, KIF27, SLC16A7, TIMM10B, SP140, TICAM2, RPE, DOP1A, LETM2, SYNCRIP, CDK4, MND1, YOD1, COPB1, RPS27, MCPH1, RMND1, AASDH, PGRMC2, ARRDC3, DARS2, PEX11B, C12orf57, FAM228B, HAUS6, RGS3, CCDC86, CD69, ATP7B, THYN1, RWDD2B, PDE4D, HNRNPA2B1, TIAM1, GBP4, PPP2R1B, TMEM263, CARHSP1, DCAF16, TMEM260, SIK3, HMGB2, RRP8, SLC35A5, SRP19, CCNB1IP1, ZBTB2, MYSM1, FSD2, CRYBG3, TMEM140, CHRM3, FBXO11, ELOC, ISG20L2, NHLRC3, PABPC1, FAM53B, TMPO, ANG, HAVCR2, IFT74, DAB1, SRP72, MTDH, TET2, ADGRV1, IPMK, SLC16A6, MMADHC, H4C8, CYP2R1, BCL9, NCAPD3, SMPD1, SEL1L, DUSP5, ZNF783, PTPRJ, PRPF39, ISM1, INTS4, NOA1, TM9SF1, CFAP54, BACH2, ITK, IKBIP, PHTF2, U2SURP, DECR1, RNF144A, BMP3, CD2, ERF, SNTB1, SWT1, NSUN3, PPP1R21, OMA1, POU2F2, NXN, MXI1, BHLHE40, MYC, VOPP1, GPX8, CHMP4A, TMED7, NOD1, PSMD12, SAP30L, PCF11, NOP9, TRAPPC3L, CUL2, RGS2, PDZD9, SNX2, STAMBP, INTS8, PGAP2, RNASE4, LEF1, HINT1, IKZF1, SPINK2, GKN2, NFKB1, COL12A1, NUP98, TRIM14, CDKL4, CD55, VCPKMT, GATM, DUSP4, UBLCP1, TMEM59, MON2, NGLY1, ACTR3, NOP2, SS18, ARFIP2, TBP, CDCA8, STPG1, ARMC5, IFNAR2, HOXA13, SSBP3, C12orf60, KRR1, CEP152, JADE1, CHD1, AMN1, MTTP, MAN1C1, TESK2, STK17A, CYP27B1, FIRRM, KPNA5, EFHC1, ING4, MTAP, SNX20, TMEM245, RNASE11, ATP5PB, SAMTOR, H3C12, TRABD2A, ABCD2, CNOT12, CDKN1B, LACTB2, RBM43, BRWD1, WDR64, ATG3, ITGA4, POC1B, HUS1, VIM, PTGER4, YTHDC2, NSD3, SNX5, ANAPC10, SP110, TRAPPC8, PPAT, MAP3K1, TG, STAG1, CCT2, HAPLN3, TMEM179B, VPS26B, OXSM, EXT1, B3GALT2, RRBP1, LTA4H, SNRNP27, ZBBX, BOD1, THNSL2, NABP1, RNASEH2B, SLC9B1, C4BPB, ZNF268, DNAJC1, CNEP1R1, MARCHF9, DORIP1, KLF3, CYREN, IRF2BP2, GPR61, GPRC5B, FKBP5, MATN1, ADI1, SELENON, IBTK, NAT14, AHR, EEF1A1, ZFP36L2, TBC1D23, GIMAP1, MAML3, HADH, LPAR5, NDUFAF4, CPED1, ILK, KLHL2, PLCG1, ZMYND8, LRRC40, OR4K17, NCOA2, DSEL, ATG12, MFGE8, SC5D, CDCA2, STIM2, H1-4, THNSL1, BCL2, INPP4B, IVNS1ABP, IGFBP5, TBC1D2, PSMA2, HOXC6, RASGRP1, TRMT10A, MAP3K7CL, CD44, PICALM, EML4, NTMT1, CDNF, H2BC11, BTBD18, CDK17, NOCT, CHCHD7, ARHGAP5, KANSL1, MED10, RDH10, PTEN, TOGARAM2, METTL1, HOOK1, CISH, VDAC3, PTPN12, SCRG1, AGBL3, PRCP, RAB28, PPID, TMEM223, LIAT1, SORL1, ATN1, METTL18, FOS, CENPK, TMEM192, PEX12, MGAT5, AAMP, KLLN, SESN3, MAIP1, NPHP3, CASTOR1, BAG2, CENPH, CENPC, RPIA, TMEM243, ECRG4, GIMAP4, TIAL1, PHLDA1, ACAD8, RAI1, DLG2, AFF1, ZNF217, GIMAP8, SMNDC1, CXCR4, MGAT4A, ZHX2, TMTC1, POU3F2, TIMM10, E2F3, OR2T1, ZPR1, TOP1, APOA5, SNX14, C19orf12, PDCD4, GTF2E2, DHRS12, ZPLD1, CEP63, CIC, AURKA, CDKAL1, H4C11, ERMN, JCHAIN, CBR4, GIN1, SMC3, SLFN12L, GATA3, C7orf33, TNFAIP8, JADE2, CD6, FKBP3, RHOG, ANKH, FOXC1, NEDD8, MFAP3, ASF1A, NAA35, RASA1, SELENOF, QKI, FOXN2, TSHR, TRA2B, CALHM4, DMTF1, INSL6, BCL6, DHFR2, AP2B1, SSX2IP, ABCC12, TRIP12, PSMB1, H2AC7, PDHX, LYSMD3, SHISA2, HSPA14, TRIM33, APOLD1, DOK2, MED13L, PLEKHB2, SPMIP7, GOT1, KIAA0232, GNAQ, RRH, TOPBP1, SSR3, DTL, PLK2, KCTD21, TSFM, B4GALT4, B4GALT1, ASB4, CHD2, NR4A2, POC1B-GALNT4, ENY2, PIK3CA, LY6G6F, AP3M2, FAM114A2, MRFAP1, MIMS1, WDR77, DLX6, EOMES, MTBP, TSLIG3B, LYSMD4, HOXB3, CEP120, DCPH1, ABHD10, FH, OSR1, ZNF622, NME2, DUSP16, TRMT1L, NKD1, FASTKD3, CISD1, IL7R, USP37, CD2AP, MRPS30, APIP, SERPINB1, SMCHD1, COA1, RMI1, BTG1, RESF1, MRE11, ANKRD46, TMEM126A, COX7A2, HAPSTR1, KATNAL1, ZNF24, CHMP3, CENPL, RABGGTA, METTL4, ATPSCKMT, CALCB, RRM1, ZFP36L1, MSMO1, CA2, DMXL1, GSK3A, FNIP2, GAR1, PIGR, ANKRD17, MARCHF8, GNB3, TMEM238, BOLA3, ARF6, CYB5R5, NEK10, ETS1, ZFC3H1, SLC17A6, RNMT, FAM3C, TRDMT1, H2BC5, ZHX3, FBXO33, CHD7, CD200, IL19, GADD45G, FMNL1, ABCE1, UBE2W, APP, DDX10, P3H3, SEC24B, SENP6, CREB1, CD48, SLC2A13, APBB1, ENKUR, GOLPH3, YPEL4, APLF, MLH1, REST, WBP11, CIAO1, PTPN4, TTC39B, UBE3D, RASGEF1B, TSN, TM2D3, MTHFD2, LMNB1, TAF10, PPWD1, POLR2B, PROSER1, AGTPBP1, BPGM, TTC1, PSMD5, RPS7, GPCPD1, TBC1D31, AZI2, GPR162, STIM1, EPM2AIP1, CD247, SERPINI1, ZDHHC5, C9orf50, CCDC89, ACRBP, ZRANB2, COPS2, TIPARP, CNTRL, PAICS, MKKS, PAFAH1B3, MRPL3, PSMA1, SMU1, PRR19, TINF2, LPIN2, GBP5, CKLF, AADACL4, POP4, RBL2, TBC1D15, CD5, MBD5, CCDC174, LDLRAD4, MCM3, STAM2, SSC5D, SIRAL1, HIF1A, OTUD4, JRKL, BUD13, TTC39C, FBXO48, ID2, RAB21, CDK13, OTULINL, ANKRD49, ORC4, TOP2B, ZNF891, SLK, DPF3, JUN, PAFAH1B2, MKLN1, NUDT4, ZNF10, SESTD1, C7orf25, GTF2A1, SUDS3, CHD4, CDC50B, PLAA, NME1, KANSL1L, SIAE, COL28A1, SATB1, ZCWPW2, FLI1, GALC, RANBP9, CDK6, PSIP1, SYTL2, TENT4A, PRIM2, PRKACG, ARL5B, ADAMTS6, HDDC2, PABIR1, RAP2B, CLVS1, DNAJC21, NEK9, ADCY4, COTL1, SFR1, N4BP1, CDK5R1, CSTF1, RFXAP, HTATIP2, ANKRD35, NCK2, MYCBP2, CAPZB, FYN, LBH, WIPF1, SMARCC2, TDRD7, GPR19, CDC50A, HOXC9, THAP2, GRAMD2B, HEY2, FEM1C, C3orf52, NLE1, GINM1, TP53I3, PARP8, NNMT, SLC45A1, SLX4IP, HNRNPK, CSGALNACT1, SLFN5, ARL4C, WIPI1, RIOX2, CBLN3, CEP44, HTR6, TOGARAM1, CKLF-CMTM1, ADAMTS8, IL21R, CSGALNACT2, MBNL1, KAT6B, CBX3, TEP1, DPH5, MYL12B, ESYT2, MAML2, CARMIL1, NXPH3, MRPL32, USP35, EIF1B, NCAPG, CGGBP1, IGF1R, PLEKHO1, TTC32, FANCM, XKR9, PNKD, BRSK1, H2AC11, RAPGEF2, PDCD10, LYRM7, SDHAF4, HIVEP2, DHRS3, TMEM60, GAB2, CCDC82, TMEM127, PLCL1, MDP1, NAP1L1, ABTB2, C1orf162, PCCB, SLC25A3, UBALD2, NAA15, ADAM10, NRP2, BEAN1, SLC30A7, FYB1, FGGY, VAMP1, HIVEP1, GALNT4, MAGEL2, MGST3, MCM9, CCND2, CNOT9, NSUN6, ZNF703, IGSF9B, EN1, LRCH1, HS2ST1, MCM8, NUDCD1, SSRP1, GMPR2, NPAT, PAX5, KHNYN, TLE3, C4BPA, PLCXD2, SERINC5, DDIAS, TYW5, ATM, NDUFC1, VAV3, EXTL2, CNNM4, FAM177A1, ALKBH1, PIGV, FAM174B, FAM241A, MED7, SEC61G, ATP6V1H, NCAPH, CYRIB, CYTIP, RASSF3, APAF1, CCT8, TMEM70, CAPRIN2, ACTR6, SOX4, PUM2, GLUL, VPS26C, SLC35B1, MIOS, RRM2, PDE7A, RPL34, FXYD2, FOXP1, FCMR, GAD1, KAT2B, ZPBP, SGO1, DIMT1, RSBN1L, SPAG1, ALG11, MARCHF6, CTDSP1, DHRS1, LPIN3, MRPL13, RPL28, GNPDA1, CREBZF, CCT5, RAB13, ADIPOQ, TENT5A, MGME1, ZC3H12D, RAD18, SPA17, HMGCS1, NQO2, TK2, BLOC1S4, TMED7-TICAM2, C15orf40, CREM, ZFR, ZNF133, TMEM123, TNFSF8, RPUSD4, CCDC90B, TMEM126B, H2BC12, CHRNA1, QNG1, WFIKKN2, SNRK, MSL2, RIPK3, DERL1, NBN, HMGN1, HOXB4, ANKRD44, PPIP5K2, RTTN, LEFTY1, PFKFB2, MXD1, SNX18, GLCCI1, ISCU, TMEM114, AP3S1, MTRR, CYLD, MRPL37, SLC17A5, ANKRD42, ICE1, ERI1, ANKRD13C, BIRC2, DEPTOR, CCDC83, NIPAL3, PLCB2, SRP14, BDH2, AGPAT5, TMEM131L, NME1-NME2, UNG, CLP1, LIX1, SELENOH, ACSL6, H1-5, NIFK, ZSCAN30, TENT4B, FBXO8, TRAM1, HIKESHI, FBXW2, ARSG, UTP3, SH3GLB1, TRMT6, METTL25B, AFG2B, CCN4, PLAG1

Column: pgen.1009984.s033.xlsx-Neu_SIPs-baitName
Genes (795): SSTR4, MSL2, LGI4, PPIP5K2, KIAA0319, PLCXD2, USPL1, H2AC17, CREM, PLSCR5, BEST1, CENPN, FEM1C, CCND2, SP110, TENT4B, SH2D6, GCC2, LRRC4, RWDD2B, DSE, OTUD6B, GAS7, OR4K17, USP35, INTS10, KAT2B, TMPO, LARP4B, MOB3B, VNN2, TTLL3, LPIN2, LPCAT4, CNNM4, GPD2, CLP1, MED13L, HS2ST1, RPUSD4, MAP3K7CL, CREG1, TDP2, TLNRD1, GPR160, TIMM10, HECTD3, CNTRL, CCNB1, TBC1D23, MTHFD2L, TLE4, APAF1, H3C2, PYGL, SP140, FAM131B, YPEL4, RAB13, ASAP1, BRD8, SCRG1, TEDDM1, CDKAL1, MKLN1, TMEM169, GNG5, STIM1, TMBIM1, LCE2C, IFNAR2, C4BPB, TAS2R40, RSBN1L, H3C1, GNPTAB, UCHL5, GNAQ, G0S2, TSHR, RBM47, ACO1, RESF1, IL1RAP, FMNL1, SLC44A3, CAMK1G, LTN1, TINF2, GAB2, H2AC8, DDX20, PRCP, ACAD8, UBE2W, PSMA1, H3C4, ZBTB20, TRAPPC8, LY6G6F, NR4A2, KIAA0232, MAP3K1, ABCA1, ROPN1L, CMIP, NME2, RTN4RL2, LONRF1, CTBS, ITGA4, RNASE11, LCE2B, MAN2A1, APOLD1, ENC1, YOD1, PTGER4, CSGALNACT1, GAB1, GLUL, COLEC12, CAMK1D, KIF27, FOXN2, H4C12, TCP1, TBC1D30, PRKCH, AP1AR, SLC2A13, KCTD9, APBB1IP, CX3CR1, GAN, MARVELD2, PLEKHB2, THBD, PPIL4, SPRTN, CYP2R1, CNOT8, TMEM179B, WASHC4, ARL6IP5, PRKACG, GBE1, RASSF3, CTDSP1, RDH10, RMI1, MRFAP1, KATNBL1, LMTK2, SPRY2, FAM241A, PRKCB, IPMK, CYRIA, H4C2, NEDD9, ZDHHC18, PTPRE, IL20RB, CNEP1R1, LIN54, HIKESHI, CHD1, CHMP3, ZDHHC5, ACTR6, CXCR4, ANKRD44, PDE3B, MRPL18, RPE, IGF1R, OTULINL, PF4V1, ACAT2, MEX3C, FXYD7, NOP9, RHOG, VIM, GIN1, SNX18, GORASP1, SLC15A4, EED, H4C1, BCL2L11, NME1, STK38L, XRCC4, AHCYL1, BHLHE40, GINM1, ATP2B1, RAD17, TENT5A, ARPC4, LRRK2, AGBL3, RHOB, RPF1, H3C6, AP3M2, NMB, H3C12, C9orf50, MAP1LC3B2, TBC1D14, KLHL28, VPS26B, CEP63, FAM53B, LAMB3, METTL9, EEF1A1, FFAR3, SYNE1, SPAG9, BRPF1, CALHM4, PTPN12, GTF2E2, SLC45A4, TFAM, USP38, POU2F2, PRDM10, SMNDC1, ABT1, CEBPB, HNRNPH3, CBX3, TMEM223, C15orf40, MPC1, XPO6, H2AC16, HELB, BCL2A1, INHBE, TBC1D31, KLF6, RNF138, BLTP3B, ARRDC3, MSMO1, DHRS7B, NCOA2, DORIP1, BIRC2, DDIAS, STAG1, SH3GLB1, SLC44A4, GMNN, ZBED8, H1-1, KLHL2, CLVS1, CD55, HEXB, KANSL1L, PAFAH1B2, PRDM8, CLEC9A, TP53INP1, RAB21, CISD1, CALHM6, ADAMTSL4, MAML2, SNAPC1, AFTPH, NTMT1, SDCCAG8, SIRAL1, CIC, LIX1, SGK1, TNFRSF1A, CLEC12A, GDF7, RBM8A, PAG1, RO60, KATNAL1, NCAPH, FKBP14, NSMCE2, METTL22, CA2, H2BC5, PTPN4, MXD1, PPP1R21, ITGA10, SPOPL, SLC18B1, ACTR3, HNRNPA2B1, CHST11, H3-3A, CBLN3, OR4K1, KDM1B, LARP7, NIF3L1, LYN, NFKBIL1, SSRP1, SLFN12L, MARCHF3, MSL1, CYRIB, ZNF267, CASP10, HDAC4, EIF4E, NCAPG, PSMB1, C4orf33, FGGY, OR4K2, TRAF1, NBN, PTPN18, TFAP2B, RIPOR2, CENPH, JADE2, ZNF217, TMEM192, SGO1, SLC16A6, CEP170, TNFSF8, FASTKD4, JDP2, HMGCS1, SECISBP2, CHST15, CEP70, PEX11B, CEBPD, SYNCRIP, ARSG, DECR1, IKZF1, CCNJL, RASSF6, MICAL2, SYK, DOCK5, H2BC3, NLN, FOXRED1, STAMBP, CXCR6, ERBIN, AHCTF1, CLEC7A, RRBP1, ETS1, PIP5K1B, FANCM, SC5D, SLC43A1, SUV39H2, NGLY1, ARHGAP22, TGS1, MARCHF7, KBTBD2, CDKN2D, WDR77, CALCB, TMED10, NDUFS1, H4C11, ARMC5, ASPRV1, GTF3C2, PADI4, PAFAH1B3, FBXO48, ACOT13, ABCF3, DNAJC3, CFAP54, GSTK1, CCNB1IP1, AKTIP, SMAP2, KHNYN, TMEM123, INPP5D, SCLT1, FUS, CAPZB, ITGA1, RICTOR, RAD18, MYSM1, ATG12, H3C10, CCR1, COP1, TSPYL4, NNMT, FNDC3B, TAS2R60, TRAF6, GADD45G, P2RX3, H2AC7, SIGLEC7, MYL12B, LIAT1, STAM2, PBLD, ATM, RHBDD2, FXYD5, HDAC9, TDRD7, PADI3, APLF, THNSL2, H4C5, KRCC1, PGRMC2, SPIDR, FAM174B, GTPBP4, MDP1, WDR91, PLEKHF2, TRIB2, CPPED1, H4C13, QNG1, QKI, NIBAN1, ZFAND4, CALHM5, AGTPBP1, SLC18A2, TMEM252, ANKRD35, CDC73, RPP38, RTF2, STMP1, PPIL3, DTWD2, TMEM70, DCPS, BOD1, SDE2, CDCA2, TRIB1, HSPA14, NFYA, CXCL8, TMEM68, SNRPA1, TTK, H1-2, DOCK4, CDC50A, ZGRF1, MIS18BP1, FABP1, TBP, TMEM60, ATP6V1G2, SND1, TAF9, COX7A2, MYC, TAOK3, DDX23, ODC1, TMEM114, SPINK14, F5, HSD17B12, SDHB, H1-4, RPIA, AMN1, CHMP4A, TM7SF3, GPSM3, IVNS1ABP, PDE6H, CDK7, GPR15, GHITM, IFNK, MBD2, GSK3A, CFAP58, COL12A1, PABIR1, SGTB, MARF1, PKD1L1, LPP, ACBD7, H4C4, SF3B1, TTC1, HAX1, TXNRD1, HNRNPK, OR4K5, PCDHB5, DZIP1, TRMT1L, ACSL3, DHRS1, SRPRA, NFE2L2, MPZL1, AP3S1, EHMT2, C1QTNF2, C1orf74, HIF1A, AZIN1, NSD3, ZFC3H1, SLC9B1, MARCHF6, ABCF1, SELENOF, NOD1, TET2, ERF, TXNIP, CD47, NPAT, ARPC4-TTLL3, INTS8, MON1B, PCSK7, PDZD8, NIPSNAP2, KRABD5, SRP19, CDNF, SMARCA5, INKA2, CMC2, ZNF277, PNKD, TADA3, KLF13, GPR84, KLF10, PBX2, ANKRD42, EFHC1, PELO, GPBAR1, BUD13, TRAPPC3, FAM177A1, PFKFB2, SPATA1, C4BPA, GLCCI1, TRAM1, PCM1, RPS27, PARP8, TIRAP, TMEM207, PHTF2, UROD, RNF214, OR4K13, EEF1B2, WIPI1, DOCK8, TICAM2, THYN1, ZPR1, PRR19, TNFAIP8, SNX20, NHLRC1, EXOC8, GTF2A1, ORC2, SETD9, GSAP, DUSP22, KCNMA1, UTP25, TRIM27, H3C3, NCK1, OXSM, NAA35, PPP4R1, ELOVL5, CISD2, DCAF16, CHD7, PTPRJ, UBAP2L, JUN, KIF20A, MBOAT1, SNRNP27, BAZ2B, NEDD8, PACSIN2, VNN1, CD93, MTMR10, E2F3, GMPR2, PADI2, DEPDC4, PPID, RPL7, SUDS3, SLC12A6, RRM2, GBP6, USP22, TLE3, MRPS17, CXCL1, INSIG1, UBQLN1, COQ7, HMGB1, LMAN2L, RSL24D1, NCK2, OGFRL1, SFR1, CD9, IRF2BP2, PABPC1, SIPA1L1, TBC1D15, FHIT, WDR73, PCF11, APOA5, RASA1, RAB30, FKBP3, SORL1, H2AC4, HSD11B1, BORCS5, TOM1, RIMOC1, ANKRD33B, C6orf62, SLMAP, NCAPD3, TM9SF1, SWT1, B4GALT1, NME1-NME2, PICALM, CHSY1, LETM2, C5orf47, THAP2, FAXDC2, TOGARAM1, HAPSTR1, PAXIP1, DUSP2, SCAF8, PECR, CARHSP1, DENND3, SLC17A5, NUMB, NIPA2, RBL2, ATP5PB, BLOC1S4, H3C11, EPHA1, OARD1, RAG1, MARCHF8, TOPBP1, UBE2D3, TPMT, CDK17, EAPP, USP7, NOTCH4, SCYL2, RGS2, CCN4, SLC43A3, CPQ, TRPM1, PCDHB8, NXT1, OR8K5, PRPF39, AAMP, ZNF783, BCKDHB, PRR5L, DUSP5, SIAH1, OR1G1, HLX, MGAT5, IKBIP, ADO, ANAPC13, NEK9, SDR39U1, CHRAC1, FNTB, ELOC, FXYD1, GABARAPL1, PUM2, RFLNB, MAP7D1, WASHC5, SYCE1L, TMEM167A, TTC21A, PCCB, RAB2A, XRCC5, CNNM3, TCTN3, DERL1, CLDND1, CLCA1, KCTD21, CCT8, CHD2, FBXO11, TRAPPC3L, FAM168B, CAPG, TRDMT1, EMB, MXI1, HLA-E, GRPEL1, SPTLC2, FOS, PLEKHA8, PIGV, MTMR14, EIF1B, NDE1, DUSP6, HEATR3, C1orf162, ALAS1, UBR4, SCOC, H1-5, CYLD, SLC25A3, SIK3, SMU1, HS1BP3, SAP30L, RAPGEF2, RAB28, APLP2, STAU2, FAM43A, FAM174A, H3C8, CDKN1B, BRD7, CUL2

Column: pgen.1009984.s033.xlsx-Neu_SIPs-ENSEMBL_GENEID
Genes (774): AFTPH, PRCP, NSMCE2, ACAD8, RIMOC1, CDKN2D, USP22, OR4K1, RDH10, AP1AR, CXCR6, FAM131B, KBTBD2, TSPYL4, PBX2, CAPZB, RNF214, MGAT5, CLP1, BRD7, AHCTF1, TRMT1L, HS2ST1, TCTN3, SLC15A4, CISD1, TMEM252, OTUD6B, PRKCH, RRM2, SORL1, ZFAND4, CFAP54, THAP2, NIBAN1, TRIB1, ZBED8, CMC2, MRFAP1, GCC2, CDNF, DOCK4, DECR1, TMEM223, KIF27, STAMBP, C4BPA, HEXB, PNKD, TTC1, CUL2, SMARCA5, PRR19, HDAC4, SYK, DENND3, CEBPD, RAG1, C9orf50, TSHR, APOLD1, TTK, H1-2, VPS26B, TICAM2, TENT4B, DUSP2, NUMB, FAXDC2, APOA5, KLF13, RBL2, FAM43A, PRR5L, ZNF267, BLOC1S4, KLF10, CALHM5, LRRC4, FAM174A, TRAF1, RESF1, RO60, SND1, CD93, BCKDHB, STMP1, TINF2, LONRF1, CYLD, PICALM, TMEM70, HLA-E, GAB2, UTP25, RAD18, SLC45A4, IFNK, TAS2R40, ABCF3, ZNF783, NIPA2, GTF2A1, CTBS, FAM174B, BHLHE40, GPSM3, ATG12, CAMK1G, EEF1B2, RIPOR2, SCYL2, CFAP58, APLP2, RNASE11, METTL9, RPS27, PADI4, GBE1, FAM241A, GLCCI1, NCOA2, HMGB1, SLC43A3, CEBPB, KATNAL1, PTPRE, PRPF39, SFR1, GAS7, XRCC5, HIKESHI, TMED10, HSD11B1, HIF1A, UROD, AK6, NOP9, ERF, FBXO11, GNAQ, PARP8, SYCE1L, ZFC3H1, SIK3, LMAN2L, DSE, MARCHF3, MKLN1, OR4K2, CALHM6, PCM1, ANAPC13, YPEL4, SLC9B1, TM9SF1, LCE2B, RTN4RL2, PLEKHB2, UBE2D3, PACSIN2, TCP1, KIAA0232, MIS18BP1, CHD7, C4orf33, IFNAR2, SLC44A3, IRF2BP2, GABARAPL1, ARPC4, APBB1IP, MEX3C, USP38, PGRMC2, SGK1, ROPN1L, ENC1, ETS1, HEATR3, SNRPA1, RAPGEF2, NCK2, LARP4B, FHIT, OR4K17, MPZL1, SLC44A4, UBAP2L, OARD1, CLCA1, GSK3A, HS1BP3, FAM53B, CEP63, TAS2R60, PSMA1, EMB, SLMAP, AKTIP, KRABD5, RAB28, TENT5A, DOCK8, FOS, SMAP2, OTULINL, LCE2C, POU2F2, CX3CR1, RTF2, CCND2, AGTPBP1, NFKBIL1, RASSF6, CENPH, MOB3B, STIM1, NMB, CXCR4, DHRS1, AAMP, CNTRL, DUSP5, ASAP1, CEP170, BORCS5, CISD2, PLEKHA8, ELOVL5, HAX1, ITGA10, RMI1, XRCC4, MTHFD2L, ANKRD35, NCAPG, ERBIN, TMEM68, ASPRV1, FAM177A1, GPR160, KDM1B, STK38L, SNRNP27, KCTD9, COP1, WASHC5, MRPS17, FGGY, C15orf40, CAPG, GNG5, PAXIP1, LARP7, DDX20, GAB1, TLE4, USPL1, RHOG, ATM, SPAG9, PPIL3, TMEM207, TIRAP, MON1B, CASP10, TFAP2B, IPMK, DERL1, TBC1D23, PRKACG, SF3B1, HNRNPK, SMNDC1, PBLD, SNAPC1, C4BPB, OXSM, SCAF8, EFHC1, CD9, JADE2, TRDMT1, RICTOR, CTDSP1, CYRIB, H3C4, PLCXD2, GORASP1, PHTF2, HDAC9, SLC16A6, RPUSD4, TP53INP1, CHD1, OR4K13, MARVELD2, PRDM10, ACTR3, PPIL4, CALCB, SPINK14, C6orf62, ZBTB20, GTF3C2, WASHC4, NGLY1, ZNF277, PDE6H, SH3GLB1, PAFAH1B3, DNAJC3, SCRG1, SUV39H2, LYN, WDR73, SWT1, SGTB, TMEM114, RPP38, PSMB1, MXD1, TIMM10, PPID, TRAF6, FNDC3B, GPBAR1, NEDD9, DCPS, CD47, PYGL, BEST1, GRPEL1, NME1, C1orf162, SDCCAG8, MAML2, ARHGAP22, EHMT2, RAB21, KLF6, NDUFS1, TMEM169, HNRNPA2B1, IL1RAP, TRAPPC8, PCSK7, BCL2L11, CXCL8, CNOT8, ARL6IP5, CENPN, CDKAL1, RASA1, SP140, FBXO48, PDZD8, KHNYN, NME2, KATNBL1, PPP4R1, BUD13, TRAPPC3, RNF138, GMPR2, NPAT, TGS1, CCT8, SDE2, DDX23, PLEKHF2, MYSM1, TADA3, DZIP1, CHMP4A, ITGA1, TM7SF3, MTMR14, PKD1L1, SLC17A5, VNN1, PABIR1, MAN2A1, NAA35, GIN1, CBLN3, CLVS1, PIP5K1B, TNFAIP8, CARHSP1, FKBP3, CSGALNACT1, RWDD2B, THBD, UBQLN1, PF4V1, PCDHB8, SH2D6, NLN, NIF3L1, ALAS1, FASTKD4, SYNE1, GNPTAB, SAP30L, UCHL5, FFAR3, ATP2B1, GSTK1, CDC73, SIPA1L1, AP3M2, SPRTN, SIRAL1, C1QTNF2, CCNB1, H2BC5, NDE1, FXYD7, ACTR6, PABPC1, SPOPL, F5, FXYD5, PIGV, USP35, SECISBP2, ARMC5, RGS2, SUDS3, NCAPH, CDC50A, GADD45G, NIPSNAP2, LIAT1, FEM1C, CREM, ACO1, MICAL2, MYL12B, WDR77, CA2, RHOB, PFKFB2, FAM168B, GDF7, TRAM1, BRPF1, LRRK2, TRAPPC3L, TBP, KCTD21, HSD17B12, NEDD8, LETM2, TBC1D30, H1-5, SLFN12L, CALHM4, PECR, MARCHF8, TXNRD1, SDHB, EIF4E, DORIP1, SETD9, IVNS1ABP, RPF1, NFYA, KANSL1L, PRKCB, AZIN1, GPR15, IGF1R, UBE2W, MSMO1, MYC, ABCF1, SPATA1, TRIB2, PUM2, MTMR10, HLX, LGI4, ABT1, SDR39U1, PELO, NSD3, UBR4, SIGLEC7, IKBIP, SPTLC2, VIM, SPIDR, FUS, JDP2, SCOC, FOXRED1, GTPBP4, H1-4, CHRAC1, NXT1, E2F3, COLEC12, SRP19, ELOC, MXI1, MSL1, TDP2, NNMT, FANCM, CYRIA, INKA2, CHST11, CPQ, HECTD3, PRDM8, MSL2, OGFRL1, CIC, SGO1, P2RX3, ABCA1, GMNN, RHBDD2, TBC1D31, EEF1A1, BIRC2, RPL7, RAD17, CCN4, TEDDM1, PTPRJ, GSAP, INPP5D, RAB30, TMEM192, CBX3, TNFSF8, NTMT1, BOD1, TNFRSF1A, DEPDC4, ACSL3, NR4A2, FNTB, CHD2, MBD2, NFE2L2, DCAF16, HMGCS1, LMTK2, ITGA4, KCNMA1, BCL2A1, PTPN12, ZGRF1, ANKRD33B, PADI2, SLC43A1, TOGARAM1, OR1G1, C1orf74, EXOC8, CPPED1, AMN1, TRIM27, RAB2A, HAPSTR1, KLHL28, FXYD1, LIN54, INTS10, AGBL3, CHMP3, WIPI1, ACAT2, SELENOF, NBN, VNN2, H4C11, SYNCRIP, C5orf47, CCR1, NOTCH4, SLC2A13, MAP7D1, PPP1R21, ARPC4-TTLL3, SLC18B1, QNG1, SC5D, COX7A2, CMIP, ZDHHC5, SLC18A2, RBM47, PLSCR5, CDK17, PTPN4, CEP70, PADI3, INTS8, SCLT1, GTF2E2, CCNB1IP1, APAF1, LAMB3, USP7, EIF1B, KAT2B, TMEM123, KIAA0319, B4GALT1, SPRY2, DUSP22, KIF20A, SSRP1, ANKRD42, RRBP1, CDKN1B, RSBN1L, METTL22, TMEM60, GAN, ORC2, PCF11, JUN, PPIP5K2, SP110, TTC21A, TET2, CYP2R1, NCAPD3, ACBD7, STAM2, GPD2, OR8K5, ZPR1, TOM1, AHCYL1, RPIA, MED13L, TMEM179B, SLC25A3, TMBIM1, ARRDC3, PAFAH1B2, TAOK3, COQ7, STAU2, LY6G6F, CLEC9A, ATP5PB, ADO, DOCK5, IL20RB, ACOT13, CCNJL, HELB, INSIG1, H3-3A, H3C12, PDE3B, THYN1, DUSP6, NEK9, APLF, LPP, GLUL, PEX11B, PTGER4, HNRNPH3, ATP6V1G2, EED, MAP3K7CL, PAG1, YOD1, KRCC1, NME1-NME2, CREG1, TRPM1, SNX18, DHRS7B, OR4K5, GHITM, TBC1D15, GPR84, TDRD7, ANKRD44, SMU1, FMNL1, BLTP3B, BAZ2B, GINM1, THNSL2, CDCA2, RSL24D1, COL12A1, TTLL3, CHST15, SRPRA, CAMK1D, SNX20, BRD8, PTPN18, ZNF217, ARSG, CLEC7A, RPE, EAPP, NOD1, TBC1D14, SLC12A6, RASSF3, LPIN2, H2AC7, SSTR4, CLEC12A, HSPA14, NCK1, PCDHB5, LPCAT4, ODC1, FKBP14, FABP1, ZDHHC18, AP3S1, CNNM4, ADAMTSL4, EPHA1, GBP6, G0S2, KLHL2, WDR91, SIAH1, PCCB, LIX1, MAP3K1, MDP1, STAG1, CNNM3, LTN1, MARF1, H1-1, MRPL18, QKI, TLE3, CXCL1, TMPO, CLDND1, CHSY1, CD55, TPMT, CDK7, TLNRD1, FOXN2, RFLNB, INHBE, IKZF1, TFAM, XPO6, CNEP1R1, DDIAS, MPC1, NHLRC1, MBOAT1, RAB13, DTWD2, TMEM167A, TOPBP1, MARCHF7, MARCHF6

Column: pgen.1009984.s035.xlsx-ERY_MCH-baitName
Caption: **S3 Dataset**  Details of SIP Subnetworks.Each sheet in the Excel file details the SIP subnetworks for a cell type and a particular phenotype. The naming convention for each sheet is “CellType_Phenotype”. A table of abbreviations and total SIP subnetworks for the cell type/phenotype combinations can be found on the first sheet, “README”, along with column descriptions.(XLSX)  Click here for additional data file
Genes (5): SLC43A1, AMHR2, JAK2, TIMM10, BOD1

Column: pgen.1009984.s035.xlsx-ERY_RDW-baitName
Genes (7): MRPS18A, H3C11, H1-5, H4C11, JAK2, H4C13, H4C12

Column: pgen.1009984.s035.xlsx-MK_PLT-baitName
Genes (8): EPHB3, MLC1, CCNJL, JAK2, NNMT, METTL13, ABCC4, ZBTB16

Column: pgen.1009984.s035.xlsx-MK_MPV-baitName
Genes (6): SELENON, ZBTB16, SORBS1, NNMT, KIAA0232, CCNJL

Column: pgen.1009984.s035.xlsx-NEU_NEU-baitName
Genes (8): IKZF1, DENND3, BLOC1S4, PF4V1, MRFAP1, TBC1D14, CXCL8, KIAA0232
